Paper: PMC7422677 (part 2 of 2)
Gene lists read by software from the paper's tables and supplementary files (Rummagene). Names were converted to human gene symbols, whatever the organism studied; row order is not kept.

Column: 41586_2020_2559_MOESM4_ESM.xlsx-Cardiac-name
Genes (704): A4GALT, ABCB4, ABCC9, ABI2, ABLIM1, ABRA, ACOT11, ACTC1, ACTN2, ACTN4, ADAM23, ADAMTSL1, ADCY6, ADCY9, ADD3, ADGRB2, ADGRL2, ADK, AFF1, AFF3, AFG3L2, AGT, AHDC1, AKAP13, AKAP6, ALPK2, ALPK3, ANK2, ANK3, ANLN, ANO5, ANXA11, AP2B1, APLP2, APOBEC2, APOBEC4, AQP1, ARHGAP26, ARHGAP31, ARHGAP42, ARHGEF2, ARHGEF9, ARID1B, ARID5B, ARL6IP5, ARMH3, ASAH1, ASB11, ASB15, ASCC1, ASPM, ASPN, ASTN1, ASXL3, ATAD2, ATG16L2, ATP13A3, ATP1A1, ATP1B1, ATRN, ATXN1, AUH, B3GALNT1, B3GALT2, B3GNT8, B4GALNT3, BACH2, BAG3, BAMBI, BARD1, BCL11A, BCO2, BLOC1S4, BLTP3A, BMP5, BMP7, BNIP3, BRD9, BSG, BTAF1, BTG1, C14orf180, C1orf162, C1orf198, CA14, CABIN1, CACNA1G, CACNB2, CADM1, CAMKK1, CASQ2, CASZ1, CAVIN4, CBX3, CCDC12, CCDC141, CCDC50, CCDC71L, CCDC85A, CCNDBP1, CCNY, CDC14B, CDC20, CDC42EP3, CDH2, CDIN1, CDK14, CDS1, CELF2, CENPU, CEP55, CEP85L, CERS6, CFAP221, CFDP1, CGNL1, CHRM2, CIB2, CIMIP6, CKM, CKMT2, CMTM5, CMYA5, CNN1, CNN2, CNOT11, CNOT9, COG2, COG5, COLGALT2, COMMD1, COMMD10, CORIN, CORO1C, CORO6, COX17, CPEB2, CPEB3, CPEB4, CREM, CRIP1, CRIP2, CRLS1, CRY2, CRYAB, CSRP3, CTDSP2, CTNNB1, CTNND2, CWF19L1, CYB5A, CYFIP2, CYP2J2, CYP4V2, CYSTM1, CYTH3, DAAM1, DCP1A, DCP1B, DCTN6, DCUN1D2, DCUN1D3, DDX17, DDX60, DENND1B, DES, DGKB, DIAPH3, DIPK1C, DISC1, DIXDC1, DLC1, DNAJA4, DNAJB5, DNAJC5G, DNAL4, DNM1L, DOP1A, DUS1L, ECE1, EDA, EFNA5, EHD4, EIF4ENIF1, ELAVL4, ELMOD2, ELOVL1, ELP1, EMC10, EMP2, ENAH, ENTREP1, EPHA7, EPN3, EPS15, ERBB4, ERC1, ERI2, ESR2, ESRP1, ESRRG, EXD2, EXOC6B, EXOG, EXTL3, FABP3, FAM110B, FAM124A, FAM151A, FAM217B, FAT1, FBH1, FBXL22, FBXO32, FBXO40, FER1L6, FGF12, FGF18, FGF7, FHL2, FHOD3, FIGN, FITM1, FMO4, FNIP2, FOXJ2, FOXO3, FOXP1, FPGT-TNNI3K, FRAS1, FREM2, FRY, FSD2, FXYD6, FYCO1, FZD1, FZD6, FZD8, GAB1, GAMT, GARNL3, GAS2, GASK1B, GATA4, GATA6, GATB, GCNT2, GIMAP6, GJA1, GJA3, GJA5, GLI3, GLYR1, GOLGB1, GPAT3, GPATCH2, GPR22, GPRIN3, GRAMD1B, GSG1L2, GSK3B, GTF2IRD1, GUCY1A1, GYG1, H6PD, HAND2, HCN1, HCN4, HDAC9, HDGF, HEATR5B, HEY2, HIPK3, HOMER1, HRH2, HROB, HSD17B12, HSPB7, HUS1B, IDH3A, IGF1R, IL17RD, IQGAP1, IRS1, IRX4, ISOC1, ITGA7, ITPRIP, ITSN2, IVNS1ABP, JAZF1, JMJD6, JPH1, JPH2, KANK1, KAT6B, KBTBD12, KCNH2, KCNH7, KCNJ13, KCNJ2, KCNJ4, KCNJ5, KCNK6, KCNMB1, KCNQ5, KDELR3, KDM4C, KIDINS220, KIF13A, KIF18A, KIFC3, KLF10, KLHL13, KLHL25, KLHL38, KLHL41, KLHL7, KLRC4, KRTAP19-1, KTN1, L3MBTL4, LAMA2, LAPTM4B, LARGE1, LARP4B, LBH, LCLAT1, LDB3, LGALS3, LHFPL6, LIN9, LMOD2, LMOD3, LPAR3, LPIN2, LRATD2, LRIG1, LRRC10, LRRC39, LRRC53, LRRFIP1, LRRTM3, LSMEM2, MACROH2A1, MAGI2, MAML2, MANBA, MAP6D1, MAP7D1, MAPKAPK2, MAPKAPK3, MAPKBP1, MAPRE2, MARCHF11, MARCHF7, MARK1, MASP1, MB, MBNL1, MBOAT1, MBTPS1, MCC, MCCC2, MEA1, MEF2A, MEF2C, MEIS1, MEIS2, MFSD11, MIB1, MICAL3, MLH1, MLIP, MLLT10, MMP15, MOG, MORN4, MPC1, MPG, MPL, MPP3, MPPED2, MRAS, MRPL13, MRPS23, MSS51, MTCH1, MTERF2, MTHFR, MTR, MTUS2, MXRA7, MYBL1, MYBPC3, MYH6, MYH7, MYH9, MYL1, MYL2, MYL4, MYL7, MYL9, MYLK3, MYLK4, MYOCD, MYOM1, MYOZ2, MYPN, MYZAP, NCALD, NCKAP1, NDST1, NDUFAF5, NDUFB4, NEK7, NES, NFE2L2, NFIB, NFRKB, NID2, NIPSNAP2, NKX2-5, NPAS2, NPPA, NR3C2, NR4A1, NRAP, NRTN, NSD3, NTMT2, NTN4, NUAK1, NXPH2, OAZ2, ODAM, OMD, OPTN, OR2T8, OR6N1, ORC6, OSBPL8, P2RY1, P4HA1, PACRG, PACSIN2, PALM2AKAP2, PALS1, PAM16, PANK1, PAQR8, PARM1, PBX1, PCGF5, PDGFRL, PDLIM5, PDPN, PDZRN3, PFKM, PGBD2, PHF21A, PHIP, PIK3R1, PITPNM2, PKP2, PLCB2, PLCL1, PLCL2, PLCXD3, PLEKHA7, PLEKHH3, PLEKHO1, PLN, PLSCR1, PLXNA4, PMP22, PNCK, POPDC2, POPDC3, PPARGC1A, PPARGC1B, PPFIA2, PPFIA4, PPP1R12B, PPP1R14C, PPP1R1A, PPP1R1C, PPP1R3A, PPP1R3C, PRDM16, PRDM5, PREP, PRICKLE1, PRKAA2, PROX1, PRRG1, PRSS35, PTK2, PTPRG, PTPRM, PTTG1, PUM2, PURB, RAB3IP, RAB7A, RAD18, RAG1, RANBP3, RAPGEF2, RARA, RARB, RASD2, RASGRP3, RASL11B, RBM20, RBM24, RBPMS, RBPMS2, RCAN2, RCOR2, RCSD1, RD3L, REEP5, REXO1, RGL1, RGS3, RHCE, RHOD, RHOQ, RIMKLA, RIN2, RNF115, RNF122, RNF150, RNF207, ROR1, RPP25L, RPRD1B, RSRC1, RSU1, RTCA, RUNX1T1, RYR2, SAMD4A, SAMTOR, SCN10A, SCP2, SCTR, SDCBP, SDHAF2, SEMA5B, SERP2, SERPIND1, SESN1, SETX, SFRP1, SH3BGR, SH3GLB1, SH3RF2, SHROOM3, SINHCAF, SIPA1L2, SIRPA, SIRT5, SKIDA1, SLC16A12, SLC16A7, SLC1A3, SLC1A4, SLC20A2, SLC25A4, SLC26A6, SLC26A9, SLC29A1, SLC35D1, SLC38A1, SLC39A14, SLC41A1, SLC4A3, SLC67A1, SLC7A6, SLC8A1, SLCO3A1, SLMAP, SMG6, SMIM19, SMPX, SMYD1, SNRNP48, SNTA1, SNX24, SOCS6, SORBS1, SORBS2, SORCS1, SOX6, SP2, SPEG, SPINK7, SPPL2A, SPTAN1, SPTB, SPTBN1, SRGAP2, SRGAP2B, SRGAP2C, SRL, SRPK3, SSH1, SSH2, SSR3, ST3GAL6, STARD7, STBD1, STC2, STK11, STK35, STK38, STK39, STOM, SUN1, SYNE2, SYNPO, SYNPO2L, TACC2, TANC1, TAS2R46, TBC1D4, TBC1D5, TBC1D8, TBX20, TBX5, TCAF1, TCAIM, TCAP, TEAD1, TECRL, TESC, TEX2, TGFB2, THADA, THRA, THSD4, TJP2, TLN2, TMED5, TMEM163, TMEM176B, TMEM178A, TMEM200C, TMEM47, TMEM67, TMTC1, TNKS2, TNNI3K, TNNT2, TNRC6C, TNS1, TRAF3IP2, TRAK1, TRDN, TRIM55, TRIM7, TRIQK, TSC22D3, TSPAN9, TTC23, TTC27, TTN, TUSC3, TXNIP, UBE2H, UBE2O, UGGT1, UGP2, UNC45B, USP2, VEZF1, VIPAS39, VPS13D, VPS37B, VWA8, WAC, WASF2, WASL, WLS, XK, XPO4, YAP1, YBX2, YPEL1, YPEL2, YWHAG, ZBTB16, ZEB2, ZFAND5, ZFPM2, ZMIZ1, ZMYND8, ZNF407, ZNF728, ZNF76, ZNF91, ZSCAN9

Column: 41586_2020_2559_MOESM4_ESM.xlsx-Vascular_endothelial-name
Genes (411): ABCA4, ABCB1, ABCB11, ABI3BP, ABLIM3, ACRV1, ACSM2A, ACVRL1, ADAM9, ADAMTS18, ADAMTS9, ADGRF5, ADGRG6, ADGRV1, AFAP1L1, AHR, AK5, AKT3, ALG14, ALS2, ANKRD1, ANKRD55, APBB2, APP, ARFGEF2, ARHGAP10, ARHGAP17, ARHGAP29, ARHGEF12, ARHGEF15, ARL11, ARL4A, ATP11C, ATP6V1A, BAALC, BCAT1, BMX, BTD, C2CD4B, C8orf48, CACHD1, CALCRL, CAMKK2, CAPZA2, CARD18, CARD8, CASP12, CAV1, CAVIN2, CCDC178, CCL14, CCNJ, CD34, CD59, CD93, CDH13, CDH19, CDK1, CEP162, CEP170, CHADL, CHEK1, CLEC12B, CLEC14A, CLIC4, CMSS1, COBLL1, COL4A5, CPNE8, CRBN, CREB1, CRIM1, CTDSPL, CTNNA1, CTNNAL1, CTTNBP2NL, CUBN, CWC27, CYSLTR2, CYYR1, DCBLD1, DDAH1, DDX10, DDX60L, DEPP1, DGKE, DIAPH2, DIPK2B, DLL4, DNAJC17, DNMBP, DOCK4, DOCK9, DPYD, DTL, EAF1, EDC3, EDN1, EDNRB, EFCAB13, EFCAB14, EFEMP1, EFNB2, EGFL7, EIF4H, ELK3, ELMO1, EMCN, ENG, ENTPD1, EPB41L2, EPB41L5, EPHA4, ERG, ESM1, EVA1C, EXOC4, EXOC6, FAAH2, FAM124B, FAR1, FBN1, FBXL2, FBXL7, FCHSD2, FEZ2, FGD4, FILIP1, FILIP1L, FKBP1A, FLI1, FLRT2, FLT1, FOCAD, FOXO1, FRMD4A, FRMD4B, FRYL, FZD4, GABRP, GALNT1, GAN, GARRE1, GATA2, GCOM1, GIMAP1-GIMAP5, GIMAP4, GIMAP5, GIMAP7, GNA14, GNAQ, GPHN, GPR143, GRB14, GRM7, HDAC8, HECW2, HEG1, HMBOX1, HRG, HSPG2, HYAL2, IFT122, IL33, IMPG2, INO80C, INTS4, INVS, IPMK, IPO11, IQCK, ITGA8, ITGB8, ITSN1, JAK1, JCAD, KCNAB1, KCNMB3, KDR, KIF13B, KIF4A, KLHL4, KNG1, KXD1, L3MBTL3, LAMA4, LAMC1, LARP1B, LARS2, LDLRAD2, LDLRAD3, LEMD2, LEPR, LIG1, LIMS1, LMCD1, LRCH1, LRRC1, LRRC70, LRRC8C, LTBP1, MAGI1, MAML3, MAN1A2, MAP3K3, MBNL2, MBTD1, MCU, ME1, MECOM, MED10, MED13L, MERTK, MFAP3, MGAT5, MID1, MIER2, MIGA1, MLLT1, MMRN1, MRPL22, MRRF, MRTFB, MS4A10, MSMP, MTAP, MTUS1, MYCBP2, MYCT1, MYO1B, MYO1D, MYO1E, MYO5A, MYRIP, NAA15, NAF1, NALF1, NBN, NCK1, NEDD9, NFATC1, NFIA, NLGN4Y, NOL10, NOX4, NPDC1, NRCAM, NRP1, NUDT4, OR1L1, OR4D9, OSBPL10, OSGIN2, PALM2AKAP2, PALMD, PAM, PAPSS2, PARP12, PARPBP, PCMTD1, PCSK1, PCTP, PDE10A, PDK4, PDS5B, PECAM1, PFDN1, PGAP1, PHACTR2, PHACTR4, PIEZO2, PIK3R4, PIR, PKD2, PKHD1L1, PKIG, PLA2G4A, PLA2R1, PLAC1, PLCB1, PLD1, PLGRKT, PLS3, PLSCR4, PODXL, PPP1R13B, PPP3CA, PPP6R3, PRCP, PREX2, PRH1, PRPSAP1, PRSS23, PRXL2A, PSG4, PTGER4, PTGS2, PTPN14, PTPRB, PTPRE, PXDC1, PZP, RABGAP1, RAPGEF4, RAPGEF5, RARS2, RASSF4, RASSF9, RBM18, RBM26, RBMS3, RFX7, RGP1, RGS5, RGS7, RHOJ, RNASE1, RNF111, RNF169, RUNDC3B, SAMD12, SASH1, SEC14L1, SEC61G, SEM1, SEMA3A, SEMA3D, SH3D19, SH3TC2, SHE, SHROOM2, SHROOM4, SLC10A7, SLC1A1, SLC22A24, SLC24A1, SLC44A5, SLK, SMAD9, SMC6, SNCA, SNX19, SOX18, SPATA16, SPATA31F3, SPECC1L, SPOP, SPPL3, SRBD1, SRFBP1, SSX7, ST6GALNAC3, STAB1, STK32B, STK38L, STRADA, STRBP, STRN, SULT1B1, SUSD5, SYNJ1, TAF3, TBC1D15, TCERG1, TEK, TENM3, TFPI, TGFBR2, TGFBR3, TGM2, THBS1, THSD1, THSD7A, TJP1, TLR4, TM4SF1, TNFSF18, TNIK, TNR, TRAF7, TRIB2, TSBP1, TTC33, TXNDC5, TYRP1, UBE2E2, UBE2R2, UIMC1, URB1, USP13, USP53, UTY, VEGFC, VEPH1, VEZT, VLDLR, VPS25, VPS36, VPS45, WBP1L, WDFY3, WDR19, WDR35, WDR44, WWTR1, YIPF5, ZNF366, ZNF438, ZNF521, ZNF71, ZNF827

Column: 41586_2020_2559_MOESM4_ESM.xlsx-Digestive-name
Genes (552): A1CF, ABAT, ABCC3, ABCD3, ABHD2, ACER3, ACO1, ACO2, ACSL5, ACSS2, ACVR1, ACVR1B, ACVR1C, ACVR2A, ADAD2, AGFG1, AGPAT3, AGR3, AKR1C4, AKR7L, ALB, ALDH18A1, ALDOB, AMBRA1, AMN, ANAPC5, ANKRD30A, ANKRD31, ANPEP, ANXA10, AP3S2, APOA4, APOC3, AQP11, ARHGAP18, ARHGAP19, ARHGAP32, ARHGEF38, ARID3A, ARL5A, ARPIN-AP3S2, ATG2B, ATP10B, ATP13A4, B3GNT3, B3GNT5, BABAM2, BANF2, BARX2, BATF2, BAZ2B, BCL2L1, BLNK, BNIP5, BPHL, BPIFB2, BRINP3, BRPF3, BRWD1, BTNL3, C14orf93, C1orf52, C6orf15, C8A, C8B, C9orf152, CA1, CA13, CACNB1, CAPN3, CAPN8, CBLC, CCDC192, CCDC25, CCL16, CCL24, CCNYL1, CD55, CDC42BPA, CDC7, CDH17, CDHR2, CDK2AP2, CDR2, CDX2, CEACAM1, CEACAM18, CEP112, CEP83, CERKL, CFTR, CHMP4C, CHN2, CHP1, CHST13, CHURC1-FNTB, CLDN1, CLDN15, CLDN18, CLDN2, CLDN3, CLIC5, CLRN3, CNEP1R1, CNNM3, COLEC10, CORO2A, COX19, CPAP, CPO, CRACD, CREB3L3, CRKL, CROT, CRP, CTPS2, CTSO, CYP27A1, CYP2C18, CYP3A4, CYP3A7, CYP3A7-CYP3A51P, CYP4F12, CYP4F3, CYP7A1, CYS1, DCAF4L1, DDX25, DEAF1, DEGS2, DEPTOR, DGKK, DHRS2, DNAH12, DNASE1, DNASE2B, DPYSL5, DSC2, DSG4, EDF1, EGF, EHF, ELF3, ELOVL6, ENPP7, ENTPD5, EPB41L1, EPCAM, ERAP1, EREG, ERI3, ERMP1, ETS2, F13B, F5, FA2H, FABP1, FAHD1, FAM135A, FAM13A, FAM3B, FAM47E, FAM47E-STBD1, FAR2, FBXW10, FCAMR, FDX1, FERMT1, FGA, FGB, FGF23, FGG, FGL1, FN3K, FOXQ1, FUT4, G6PC1, GALM, GALNT4, GAST, GATA5, GCKR, GCNT3, GDA, GGA1, GJB1, GK, GLYATL1, GLYATL3, GNA11, GOLIM4, GOLPH3L, GP2, GPR160, GPT2, GPX2, GRAMD1C, GRAMD2B, GSDMB, GSK3A, GSKIP, GSTM1, GSTM2, GSTM5, GTF2H2C, GUCY2C, HAO2, HBS1L, HCAR1, HDAC6, HDHD3, HEATR4, HNF1A, HNF1B, HNF4A, HNF4G, HS3ST6, HSD17B2, HYAL4, IARS2, ICE2, IDNK, IFNGR2, IGFBP2, IGFL2, IGFL4, IGSF23, IGSF3, IL22RA1, INAVA, ING2, ISX, ITGA6, ITGAL, ITPK1, JOSD1, KALRN, KCNK5, KLB, KLF5, KLK6, KLK7, KRT8, LAG3, LCOR, LCT, LGALS4, LGI4, LGR4, LLGL2, LRRC19, LRRC66, LSM4, LYZ, LZTS3, MAB21L4, MALL, MAMDC4, MAOA, MAOB, MAP2K3, MAP7D2, MARK2, MBL2, MCM6, ME2, MED1, MEP1A, MEP1B, METRNL, MGAM, MGAM2, MGAT3, MGRN1, MIPOL1, MISP, MIX23, MMP26, MOGAT2, MON1A, MPST, MS4A18, MSMO1, MST1R, MTF2, MTTP, MUC13, MUC20, MUTYH, MYBPC1, MYH14, MYH4, MYO5B, MYOM3, MYRF, MYRFL, NACC1, NAPRT, NBEAL1, NEDD4L, NEK10, NEO1, NEURL1, NFAT5, NHEJ1, NHERF4, NHSL1, NIPSNAP1, NKAIN3, NMUR2, NOP9, NPC1L1, NPNT, NPSR1, NPTN, NQO1, NR0B2, NR1H4, NR1I2, NR5A2, NSMCE2, NUTM2A, NWD2, OCLN, OLFM4, ONECUT2, OR1L3, OR51A2, OR5J2, OR5M3, OR9G1, OR9Q1, OR9Q2, OSBP, OVCH1, OXT, PAH, PBOV1, PCK1, PCSK5, PDE6A, PDGFA, PDSS1, PDZD8, PECR, PELI1, PGCKA1, PHGR1, PHLPP2, PHYKPL, PIAS1, PIBF1, PIGL, PIGR, PIK3AP1, PIRT, PIWIL2, PLA2G12B, PLA2G1B, PLA2G2A, PLA2G2E, PLAGL2, PLCD3, PLEKHM3, PLEKHS1, PLPP1, PLPP6, PLS1, POF1B, POFUT1, POU2AF1, PPARA, PRAP1, PRELID3B, PRKAA1, PRKG2, PRORP, PRR15L, PRR20A, PRUNE2, PSAPL1, PSD3, PSMD1, PTPRK, PTPRR, RAB11FIP1, RABGAP1L, RAPGEFL1, RAVER2, RBBP8NL, RBP2, REEP6, REG1A, REG3A, REG4, RETREG1, RETSAT, RFX4, RIDA, RIOK2, RIPPLY1, RNF128, RNF224, RNF32, RNF43, RPL36A-HNRNPH2, S100A10, S100G, SAR1B, SARM1, SAT2, SATL1, SCAPER, SEC31A, SELENOP, SEMA4B, SETD2, SH3BGRL2, SH3BP1, SH3RF1, SHLD1, SHQ1, SI, SIKE1, SLC10A5, SLC11A1, SLC13A2, SLC16A10, SLC16A5, SLC17A4, SLC22A23, SLC22A3, SLC22A9, SLC25A15, SLC26A2, SLC26A3, SLC29A2, SLC30A10, SLC34A3, SLC37A2, SLC37A4, SLC38A11, SLC39A4, SLC44A1, SLC44A4, SLC52A3, SLC5A10, SLC5A12, SLC6A7, SLC7A9, SLC9A2, SLC9A4, SLCO1B3, SLCO2B1, SMIM22, SMLR1, SNX18, SNX32, SOWAHA, SOWAHB, SPINK1, SPINK13, SPTLC3, SRPX2, ST14, ST18, ST6GALNAC2, STXBP6, SUCLG1, SULT2A1, SUPT3H, SUSD6, SYCP2, SYNJ2BP, SYNJ2BP-COX16, SYNPR, TAB3, TAOK3, TAPT1, TBCEL, TDRD7, TECTB, TEP1, TFF3, TIPARP, TM4SF4, TMC5, TMC7, TMEM106A, TMEM219, TMEM220, TMEM236, TMEM238L, TMEM25, TMEM37, TMEM45B, TMEM86B, TMOD3, TMPRSS2, TNFRSF14, TNFSF12, TOE1, TOM1L1, TONSL, TPSG1, TRAIP, TRAPPC4, TRIM2, TRIM31, TRPM6, TSLIG2, TSPAN3, TSPAN8, TST, TTBK1, TTC6, TUBAL3, UBA7, UGT1A6, UGT2A3, UGT2B10, UGT2B15, UGT2B17, UGT2B7, UGT8, UNC13B, UPK3A, UPP2, URAD, USF3, USH1C, VDR, VRTN, VSIG10, VWA7, WEE1, WEE2, WFDC12, WNK2, XAGE3, XKR9, XPNPEP3, ZBTB7A, ZC3H15, ZNF223, ZNF506, ZNF511-PRAP1, ZNF608, ZNF664, ZNF718, ZNF81, ZZEF1

Column: 41586_2020_2559_MOESM4_ESM.xlsx-Stromal_B-name
Genes (460): AAGAB, AAMDC, ACSM6, ACTA2, ADAM33, ADAMTS3, ADGRL4, AIG1, ALCAM, AMOTL1, AMOTL2, ANKRD17, ANKRD28, ANKRD36C, ANO6, ANXA2, AOX1, AP4E1, AR, ARB2A, ARCN1, ARHGAP20, ARHGAP24, ARHGAP6, ARL5B, ARSB, ARSJ, ASB5, ASCC3, ASPH, ATF6, ATP6V1H, ATRX, BBX, BCKDHB, BDKRB1, BDNF, BLOC1S5, BMPR1A, BMPR1B, BNC1, BNC2, BPNT2, C1QTNF7, C1orf87, C2CD5, C6orf118, C7, CABCOCO1, CALD1, CBFB, CCDC102B, CCDC122, CCDC171, CCDC190, CCDC7, CCDC88A, CCDC91, CCNH, CCNI, CCNL1, CD248, CD44, CDC37L1, CDCP1, CDK15, CDKL1, CEMIP, CEP128, CEP192, CEP350, CETN3, CFAP69, CHSY3, CIT, CKAP5, CLASP1, CLOCK, CLTC, CNN3, COL10A1, COL1A1, COL1A2, COL25A1, COL3A1, CPED1, CPQ, CRADD, CRCP, CREB3L1, CSNK1G1, CTAGE1, CUL2, DBN1, DCLK2, DDR2, DHX15, DKK1, DKK2, DNAH7, DNAJC13, DNAJC15, DOCK2, DOCK7, DPH6, DPYSL3, DRC4, DRP2, DSE, DST, DTWD1, DUSP5, DYM, ECPAS, EDA2R, EEA1, EFHC1, EFL1, EIF2AK4, EIF4A2, EMP1, ENPP1, EPS8, ERCC6, ERRFI1, EYA4, FAF1, FAM185A, FAM227B, FAM24B, FANCM, FAP, FAT4, FBLN5, FBXW7, FER, FERMT2, FGF5, FHL1, FKBP9, FLNA, FN1, FNIP1, FRMD6, FSD1L, FSIP1, G2E3, G3BP1, GBE1, GEM, GGCX, GLRB, GNB4, GOLGA4, GPD2, GPR176, GREM1, GREM2, GRIA3, GSTA2, GTF2E1, GTF2F2, GTF3C4, HABP4, HDAC2, HDX, HECTD1, HELZ, HERC3, HERC4, HHIP, HIC1, HIF1A, HMCN1, HORMAD2, HOXA10, HOXA9, HRH1, IBTK, IFFO1, IFT57, IGF2R, IGFBP4, IL11, IL1R1, IL33R, IL7, INHBA, INSYN2B, IRX2, JAM3, KCNJ15, KCNK2, KCNU1, KCTD9, KDM5B, KHDRBS3, KIAA2012, KIF20B, KIF23, KIF27, KIRREL1, KITLG, KLF6, KLHL10, KLHL5, KRT38, KRTAP4-11, LAMB4, LARP6, LEKR1, LHFPL2, LMO7, LPAR1, LRCH2, LRRC41, LRRC49, LRRFIP2, LUZP1, MACF1, MALT1, MAMDC2, MAN2A1, MARK3, MAT2A, MBTPS2, METTL15, MME, MMP14, MMP16, MMP27, MND1, MOXD1, MPHOSPH6, MSANTD3, MSRB3, MTMR2, MTREX, MUSK, MYH10, N4BP1, NALCN, NAMPT, NAV3, NCOR1, NDC80, NECTIN3, NEDD4, NEK11, NFIL3, NGF, NLN, NNMT, NSD2, NT5E, NUP93, NUP98, NXN, OPHN1, OR10A2, OTOGL, OTUD4, PALLD, PAMR1, PAWR, PCDH18, PCDH7, PCDHGA1, PCDHGA2, PCDHGA3, PCDHGA4, PCDHGA5, PCDHGB1, PCDHGB2, PCDHGB3, PCED1B, PCMT1, PCNX1, PDE1A, PDE4B, PDGFRA, PDHX, PGBD1, PHC2, PHLDA1, PHLPP1, PIK3C2G, PLAT, PLEKHA5, PLEKHA8, PLIN2, PLOD2, PMS1, PNRC1, POLR2B, POMP, POP1, POU5F2, PPFIBP1, PPP1R12A, PPP1R21, PPP2CB, PPP2R5A, PPP4R2, PRELID2, PRIM2, PRKD1, PRR16, PRRX1, PRRX2, PSMB4, PTGFR, PTGR3, PTX3, PUS7L, RAB23, RAB3GAP1, RALA, RANBP17, RAPGEF6, RAPH1, RASAL2, RASSF8, RBFOX2, RBMS1, RBPJ, RCC1, RDX, RFX8, RGMB, RGS17, RGS4, RIC1, RMDN2, RND3, RNGTT, RNLS, ROCK1, RP2, RPGRIP1L, RSPRY1, RUNX2, RUSC2, RXFP4, SCG5, SCN1A, SCN8A, SEMA5A, SENP6, SEPTIN11, SERPINE1, SETD5, SGK1, SGO2, SH3BGRL, SHC4, SIPA1L1, SLC12A8, SLC17A5, SLC25A12, SLC35G2, SLC38A2, SLC38A9, SLC39A12, SLC41A2, SLC7A2, SLC9A7, SMARCA1, SMC5, SMIM14, SMIM3, SMURF1, SMURF2, SNAI2, SNTB2, SNX17, SOCS5, SPARC, SPATA4, SPMIP2, SPRED1, SPRY4, SRGAP1, SRPX, ST7, ST7L, STAMBP, STARD13, STK3, STK4, STXBP5, SUGCT, SULF1, SVEP1, SYNE1, SYNPO2, TAGLN, TANC2, TBC1D12, TBX18, TCF12, TCF4, TES, TEX10, TFE3, TFPI2, TICAM2, TM4SF20, TMEM100, TMEM244, TMEM245, TMEM45A, TMPRSS7, TNFRSF1A, TPD52L1, TPST1, TRAM2, TRDMT1, TRIO, TRPC4, TRPS1, TSC22D2, TSLP, TSPAN5, TTLL5, TTLL7, TWIST2, TWSG1, TXN, UBE3D, UBR1, UCHL3, USP25, USP9Y, UST, VIT, VPS13A, VPS50, VRK2, WASF3, WDR26, WDR27, WDR41, WDR43, WDR7, WNT5A, WWC2, XRCC4, XRN1, YARS1, ZFP36L1, ZFP36L2, ZFX, ZNF410, ZNF426, ZNF451, ZNF462, ZNF474, ZNF559-ZNF177, ZNF714

Column: 41586_2020_2559_MOESM4_ESM.xlsx-Tissue_invariant-name
Genes (761): ABCB6, ABCF1, ABRAXAS1, ACAD8, ACOX3, ACP6, ACSBG1, ACSBG2, ACTN3, ADAR, ADGRF3, ADH5, ADPGK, AFF4, AHCTF1, AIDA, AIMP1, AKAP9, AMD1, ANAPC15, ANGEL2, ANGPT4, ANKHD1, ANKRD37, ANKRD50, AP5M1, APEH, APIP, ARF5, ARG2, ARL6, ARL6IP1, ARL6IP6, ARLN, ARMCX1, ARMCX2, ARMCX4, ARMCX5, ARPC3, ARRDC3, ARSD, ART5, AS3MT, ASAH2B, ASF1A, ATF1, ATG9A, ATL1, ATL2, ATOSA, ATOSB, ATP5MF-PTCD1, ATP5PF, ATXN7L3B, B3GNT6, BAG1, BAG2, BBS2, BCLAF1, BIRC2, BMS1, BNIP2, BRD2, BROX, BTF3L4, BTG3, BTN2A1, C11orf42, C11orf58, C15orf40, C19orf47, C1R, C4orf46, C6orf136, C6orf62, C9orf40, C9orf78, CAAP1, CACNG5, CACYBP, CAMLG, CAND1, CASP6, CATSPERG, CBY3, CCDC127, CCDC3, CCDC90B, CCM2, CCNG2, CCT3, CD164, CDC25C, CDC26, CDCA8, CDNF, CEACAM5, CEBPD, CEBPZ, CENPS, CEP164, CEP44, CEP76, CEP95, CFAP206, CFAP276, CFAP298, CFAP418, CFAP68, CGGBP1, CHCHD2, CHCHD5, CHD9, CHKA, CHMP1B, CIMAP3, CLASP2, CLCA1, CLDND1, CLGN, CMPK1, CMTR1, CNGA2, CNPPD1, CNPY3, COA4, COG1, COL17A1, COMMD5, COPB1, COPS5, COQ9, COX11, COX18, COX7B, COX7C, CPS1, CRELD1, CRH, CRNKL1, CRTAP, CRYZL1, CSDE1, CSPP1, CSTF2, CSTF2T, CTSA, CTSL, CTSV, CTXN2, CYP2F1, DBT, DCLRE1B, DCUN1D4, DCUN1D5, DDIT3, DDIT4, DDX3Y, DDX42, DDX50, DDX52, DEPDC1, DHX9, DIPK2A, DKKL1, DLD, DNAAF2, DNAAF5, DNAJB9, DNAJC19, DNAJC24, DONSON, DPF3, DRC12, DTX3L, DUSP1, DUSP19, DYNLT2, EBPL, ECSIT, EEF1A1, EEF1B2, EEPD1, EGR1, EHHADH, EHMT2, EIF2D, EIF2S3, ELF2, ENTPD4, EOLA2, EPHX2, EPRS1, ERBIN, ERGIC2, ERGIC3, ESD, ETV7, EXOC5, EXTL2, FAHD2A, FAIM, FAM161A, FAM216A, FAM3D, FAM43A, FAM53C, FAM76A, FAM76B, FANCF, FBXL5, FBXO21, FBXO30, FBXO8, FDX2, FHIP1B, FKBP3, FKBP7, FOLH1, FOXN3, FRA10AC1, FST, FTL, FUBP1, FUCA2, FUNDC2, GALC, GALNT15, GAPDH, GDF9, GGH, GID8, GINM1, GLT8D1, GNL1, GOLGA7B, GPN3, GSS, GSTZ1, GUCD1, GUF1, H1-4, H2AZ1, H2BC11, H2BC21, H3-3A, H3C6, H4C16, HAUS4, HBP1, HDDC3, HERC2, HIGD2B, HINT1, HJURP, HLTF, HMCES, HMGB2, HMGN2, HMGN5, HNRNPA1, HNRNPD, HNRNPK, HNRNPUL1, HP1BP3, HPS4, HSPA14, HYI, ID2, IDH1, IER2, IFT22, IGBP1, IGSF22, IKZF5, INAFM1, ING1, ING5, INPP5F, IRX5, ITGA2B, ITGAD, JUN, KATNIP, KBTBD2, KCNJ1, KCNJ6, KCNN1, KDM3A, KIR2DS4, KLHDC2, KLHL12, KLHL20, KLK10, KMT2E, KPNA4, KPNA5, KPNA6, KPNB1, KRT76, KRTAP10-4, LACTB, LAMB2, LANCL2, LGALSL, LIG3, LIN7C, LIPT2, LMNB1, LMO4, LOXHD1, LPCAT4, LRRC34, LRRC58, LRTOMT, LSM5, LSM8, LUC7L2, LYSMD3, LYSMD4, MAD2L2, MADD, MAGED2, MAGOHB, MAK, MAP10, MARCKS, MASP2, MASTL, MBLAC2, MC4R, MCM9, MCUR1, MED19, MED28, MED7, METAP2, METTL4, MEX3B, MGA, MIA3, MICALL1, MIER3, MIS12, MKS1, MMGT1, MOB3C, MOV10, MPP2, MRFAP1, MRPL10, MRPL40, MRPL51, MRPS12, MRPS30, MRPS33, MRPS5, MTFR1, MTMR6, MYADM, MYC, MYCN, MYL6B, MYNN, N4BP2, NAA50, NAAA, NAE1, NANP, NAP1L1, NAT10, NBR1, NCAPD2, NCBP2, NDUFA6, NDUFAF4, NDUFB11, NDUFC1, NDUFC2, NDUFS3, NDUFS5, NDUFS6, NDUFV3, NEIL3, NEURL2, NEXN, NFATC4, NFYA, NIPSNAP3A, NKIRAS2, NMD3, NOAZFP, NOP56, NSRP1, NT5C1B-RDH14, NTRK3, NUCLEOLIN, NUDT12, NUDT15, NUP107, NUP35, NUP54, NXT1, NXT2, OARD1, OAT, OR2V1, OR2V2, OSTC, P4HB, PABIR1, PAQR5, PARS2, PASK, PBDC1, PCF11, PCNP, PDCD11, PDCD7, PDCL, PDE12, PEG3, PEX13, PEX7, PFN2, PGAP2, PGGT1B, PHF20L1, PHLDB3, PHYH, PIAS3, PICALM, PIGW, PITPNA, PKDREJ, PLA2G2D, PLA2G4E, PLK4, PLPP5, PLRG1, PNISR, POC1B-GALNT4, POLR3F, POMGNT2, POP7, PPFIA1, PPIA, PPIL4, PPM1D, PPM1G, PPP1R8, PPP2R1A, PPP5C, PQBP1, PRMT6, PRPF19, PRPF31, PRPF38B, PRPF4, PRR3, PRRC1, PRSS27, PSMA3, PSMA5, PSMB5, PSMB9, PSMD10, PSMG1, PSMG2, PSPH, PTBP2, PTPRN, PYGO1, QSER1, RAB21, RAB2B, RAB3GAP2, RABAC1, RAD54L2, RALB, RAMAC, RAP1GDS1, RASL11A, RBAK-RBAKDN, RBCK1, RBIS, RBM15, RBM3, RBP3, RBP4, RCOR3, RDH14, REG1B, RESF1, REX1BD, REXO2, RFPL1, RNASE4, RNF13, RNF138, RNF31, RNF41, RNF6, RNF7, RO60, RPIA, RPL11, RPL27A, RPL30, RPL32, RPL39, RPL7, RPL7L1, RPP21, RPP38, RPP40, RPRM, RPS13, RPS27L, RPS4X, RPS6, RPS6KL1, RSAD1, RSL1D1, RUFY2, SAMD9, SANBR, SAP30, SBDS, SCAF11, SDHA, SEC22C, SEC61A2, SEC62, SEH1L, SEMA4F, SEMA6C, SENP8, SETD9, SETDB2, SFR1, SFT2D3, SHF, SHPRH, SIGLEC16, SIN3A, SIRT1, SKIC2, SKIL, SLC22A4, SLC25A23, SLC25A5, SLC25A6, SLC30A1, SLC30A4, SLC36A4, SLC4A1, SMIM10L1, SMIM15, SMIM26, SMNDC1, SNRPD2, SNX14, SOCS1, SOCS2, SON, SOX4, SP110, SPAG5, SPATA19, SPCS1, SPIN3, SPMIP4, SPRR4, SRF, SRP54, SRSF8, STARD5, STARD8, STRIP1, STRN3, STX4, SULT6B1, SUMF2, SUPT16H, SYNCRIP, TAB1, TAF5, TAF7, TAF8, TAF9, TAP1, TARDBP, TASOR, TAX1BP3, TBCCD1, TCEAL1, TDP1, TDRD3, TEF, TENT4A, TENT5A, THAP5, TIA1, TIMM17B, TM9SF3, TMC3, TMEM102, TMEM106B, TMEM134, TMEM160, TMEM17, TMEM170A, TMEM192, TMEM237, TMEM242, TMEM254, TMEM263, TMEM41A, TMEM42, TMEM63B, TMEM69, TMEM86A, TMOD1, TMPRSS5, TMSB15B, TMT1B, TNPO1, TOB2, TOPORS, TP53, TP53INP2, TPR, TRAM1, TRAPPC2L, TRAPPC6B, TREH, TREX1, TRIM39, TRIM4, TRMT10B, TRNT1, TRO, TRRAP, TSGA13, TSLIG1, TSTD3P, TTC32, TTC8, TTK, TTL, TUBA1B, TUBB, TUBB4B, TUSC1, TWF1, TXN2, TXNDC12, TXNDC15, TYW2, UBE2B, UCHL5, UNC45A, UPF3A, UQCC6, UQCRC2, UQCRQ, UROD, USO1, USP19, USP39, USP47, VAMP4, VAT1L, VBP1, VPS26A, VRK3, VTI1B, WBP11, WDR37, WDR5B, WIPI2, WNK3, WRAP53, WTAP, XKR8, YARS2, YEATS4, ZBED3, ZBED5, ZBTB11, ZBTB14, ZBTB2, ZBTB33, ZC4H2, ZEB1, ZFAND4, ZFP30, ZFYVE16, ZFYVE19, ZGLP1, ZIM2, ZKSCAN8, ZMYM3, ZNF10, ZNF106, ZNF121, ZNF134, ZNF146, ZNF154, ZNF155, ZNF18, ZNF185, ZNF211, ZNF24, ZNF260, ZNF263, ZNF317, ZNF329, ZNF382, ZNF397, ZNF436, ZNF454, ZNF471, ZNF473, ZNF501, ZNF513, ZNF518A, ZNF527, ZNF529, ZNF540, ZNF569, ZNF571, ZNF573, ZNF615, ZNF616, ZNF626, ZNF630, ZNF639, ZNF654, ZNF667, ZNF668, ZNF677, ZNF699, ZNF701, ZNF711, ZNF721, ZNF737, ZNF738, ZNF746, ZNF770, ZNF783, ZNF786, ZNF790, ZNF799, ZNF808, ZNF830, ZNF843, ZNF880, ZSCAN30, ZSCAN31
